Paper: PMC11844679
Gene lists read by software from the paper's tables and supplementary files (Rummagene). Names were converted to human gene symbols, whatever the organism studied; row order is not kept.

Column: hhe-2024-0089-0001-542357.nxml-Table_1-Locus
Genes (8): C2, MT-ND1, MT-ND2, MT-ND3, MT-ND5, MT-ND6, SEMA4D, TWF1
